Paper: PMC5795782
Source: Rummagene, which extracts columns of genes from supplementary tables. Genes are given as human symbols even where the study used another organism, and not in the table's order.

Column: supp_gad.302646.117_Supplemental_Table_S3.xlsx-Table_S2-Supplemental_Table_2_Gene_set_including_TAL1_target_genes_downregulated_by_TAL1_knockdown
Caption: Supplemental Material
Genes (124): ABTB3, ADAMTS19, ADCYAP1, ALDH1A2, ANXA3, ARHGAP12, ARID5B, ARL4C, B4GALT6, BCL9, BICD2, BNIP3L, BTBD3, C9, CAB39L, CCR2, CD28, CD69, CD84, CEBPE, CELF2, CHCHD2, CHI3L2, CHST12, CKLF-CMTM1, CMTM1, CPOX, CR2, CSTA, CTDSPL, CX3CR1, CYP4F2, DPF3, EARS2, EPAS1, EPSTI1, ETV5, ETV6, FLT1, FUT8, GCNT1, GIMAP4, GRB10, GZMA, H6PD, HES1, HHIP, ICOS, INSIG1, IQGAP2, ISYNA1, ITGA4, KSR2, LYL1, LYSMD2, MED12L, MGAT4A, MIX23, MYB, MYCN, NDST3, NEK7, NETO1, NKX3-1, PAFAH2, PARP11, PCDH9, PI16, PLCE1, PLCH1, PLCL2, POLR2D, PPM1H, PREX2, PRKCE, PRKG2, RAB11FIP1, RAD23A, REEP5, RNF168, SAMSN1, SCML1, SELL, SERINC5, SIGLEC6, SIPA1L2, SLC16A7, SNTB1, STAT5A, STK17B, STT3B, SVOPL, SYPL1, TAL1, TCF7, TENT5C, TESPA1, TEX30, TGFBR2, TLE4, TM7SF3, TNFRSF10D, TNFSF10, TNFSF4, TOMM20, TOP1, TPO, TRAM1, TRIB1, TRPC6, TSC22D3, TSHR, TSPAN7, TULP4, TYW3, UBE3C, YBX3, ZBTB16, ZFP91, ZNF22, ZNF429, ZNF521, ZNF652, ZNF792

Column: supp_gad.302646.117_Supplemental_Table_S1.xlsx-Table_S1_1-Supplemental_Table_S1_1_Genes_significantly_downregulated_by_ARID5B_knockdown
Caption: Supplemental Material
Genes (1161): AAR2, AARS1, ABCA1, ABCC1, ABCG1, ABLIM2, ABTB3, ACAA2, ACACA, ACAD9, ACADS, ACAT1, ACER1, ACKR3, ACO1, ACSF2, ACSF3, ACSL5, ACSS1, ACTG2, ACTN4, ACTR3C, ACTR6, ADA, ADAMTS1, ADIPOR2, ADM, AEBP1, AFG1L, AGTRAP, AHCYL1, AHSA1, AHSP, AK3, AK7, AK8, AKAP1, AKR1B1, ALDH18A1, ALDH1A2, ALDH5A1, AMBRA1, AMD1, AMMECR1, ANAPC16, ANGPTL2, ANKFN1, ANKRD13C, ANTXR1, ANXA1, ANXA6, AP3S1, AP3S2, APLP2, APOL1, APOL3, APRT, ARHGAP12, ARHGAP19, ARHGAP5, ARHGEF10, ARID5B, ARL11, ARL13B, ARL4C, ARMH1, ARNT, ARRB1, ARRB2, ASF1B, ASMTL, ASPHD1, ASPRV1, ASS1, ATF4, ATF6, ATP1B3, ATP2B1, ATP5MC2, ATP5PD, ATP6V1E2, ATP6V1H, ATP8B2, ATP9A, ATPAF1, ATPSCKMT, B3GALNT2, B4GALT2, B4GALT5, BACE2, BAG2, BCAT1, BCCIP, BCKDHB, BCL11B, BCL2A1, BCL9, BCS1L, BDH1, BFAR, BHLHE40, BID, BIN3, BIRC3, BLMH, BLNK, BLVRB, BMAL2, BMP4, BNIP2, BOLA1, BORA, BPHL, BRIX1, BST1, BTBD3, BTF3, BTK, BTN1A1, BTN3A3, C1S, C20orf202, C2orf68, C5orf15, C9orf153, CAB39L, CABCOCO1, CABLES2, CACYBP, CADM1, CALM1, CALML4, CALR, CAMKK2, CAND1, CAPG, CAPN14, CAPZA1, CARM1, CASP10, CASP3, CASP6, CAST, CBX1, CCDC102B, CCDC117, CCDC121, CCDC124, CCDC167, CCDC47, CCDC9B, CCM2L, CCNE1, CCNF, CCNG1, CCNI, CCNJ, CCR2, CCR5, CCR9, CCT3, CCT4, CCT5, CCT6A, CD1A, CD1B, CD1C, CD1D, CD1E, CD33, CD37, CD38, CD3G, CD4, CD40LG, CD5, CD84, CD93, CD99L2, CDC123, CDC25A, CDC26, CDCA7, CDH2, CDHR1, CDK2, CDKL5, CDPF1, CDV3, CEACAM21, CELF1, CEP128, CEP19, CEP68, CERS2, CERS4, CETN3, CFAP263, CFAP68, CHAC2, CHAMP1, CHCHD4, CHD1, CHD1L, CHEK1, CHFR, CHMP7, CHORDC1, CILK1, CLINT1, CLNS1A, CLP1, CLPP, CLYBL, CMPK2, CMSS1, CMTM2, CNIH4, CNOT11, CNOT12, CNOT6, COA5, COA6, COL27A1, COMT, COQ3, COQ4, COQ5, COQ8A, CPLANE2, CPOX, CPT1C, CPVL, CREBL2, CRIM1, CRK, CRTC3, CSGALNACT1, CSNK2A2, CSRP2, CSTF2, CTC1, CTDSPL, CTNNBIP1, CTSG, CTSH, CTSS, CTSV, CUL4A, CX3CR1, CXorf65, CYB5R4, CYP2J2, CYRIA, CZIB, DAB2IP, DAG1, DAZAP2, DCAF4, DCK, DCP2, DCUN1D3, DDI2, DDX21, DECR1, DEDD, DEDD2, DEF6, DESI1, DGKG, DHODH, DHRS4, DHRS4L2, DHTKD1, DIXDC1, DLGAP4, DNAH6, DNAJA1, DNAJB1, DNAJC11, DNAJC2, DNAJC6, DNAL1, DNPEP, DNPH1, DNTT, DOCK11, DOCK7, DPEP1, DPH5, DPH6, DPY30, DTL, DUSP3, DUSP7, DVL1, DYM, DYNC2LI1, DYRK3, EAF2, EARS2, EBNA1BP2, EBPL, ECE2, ECHS1, ECM1, ECRG4, EEF1A1, EEF1B2, EFEMP1, EHD3, EIF1AY, EIF2S2, EIF2S3, EIF3E, EIF3L, EIF4A3, EIF4B, EIF4EBP1, EIF4G1, ELK4, ELOVL6, EMC4, EMG1, ENC1, ENDOD1, ENOX2, ENTPD5, EPB41, EPB41L1, EPHB2, EPHX2, EPOR, ERF, ERGIC1, ERLIN2, ERVH48-1, ESCO2, ETNK2, ETS1, ETV5, ETV6, FAAH, FADS1, FAF2, FAH, FAM107B, FAM117B, FAM120C, FAM3C, FAM78B, FANCC, FAR2, FARSB, FAS, FAT3, FBXL22, FBXO36, FBXO4, FBXW9, FCGR2A, FCSK, FDXACB1, FEZ2, FGFR1, FH, FHIP2A, FHL2, FKBP4, FNIP2, FOXK1, FPR1, FRG1, FRK, FRMD4A, FRMD6, FRMPD4, FSAF1, FSTL1, FYB1, FYCO1, FYRD1, G3BP1, GABPB2, GABRB2, GALE, GALNT14, GALNT18, GAMT, GAS2L1, GATC, GATD1, GBGT1, GCAT, GCNT1, GDI2, GEMIN7, GEMIN8, GFRA1, GID4, GID8, GIMAP2, GINS3, GJA3, GLDC, GLE1, GLTP, GM2A, GNA14, GNB3, GNGT2, GNPDA1, GNS, GOLGA5, GOT2, GPA33, GPBP1L1, GPKOW, GPN3, GPR157, GPR68, GRAMD1C, GRAMD4, GRAP2, GRB10, GREB1, GRPEL1, GRSF1, GRWD1, GSTP1, GTF2A2, GTF2H1, GTF2H3, GYG1, GYPC, H2AC11, H2AC12, H2AC14, H2AC15, H2AC17, H2AC21, H2AC4, H2AC7, H2BC13, H2BC17, H3-4, H3C10, H3C12, H3C13, H3C8, H4C12, H4C13, H4C4, H4C5, H4C9, H6PD, HAUS6, HAUS7, HAVCR2, HAX1, HCAR1, HCK, HDAC1, HDDC3, HDGF, HENMT1, HHLA2, HIC1, HIP1, HMGA1, HMOX2, HNRNPA3, HNRNPUL1, HOATZ, HOMER1, HOMEZ, HOXA13, HOXB13, HPS4, HS3ST3B1, HSD17B11, HSDL1, HSF2, HSP90AA1, HSP90AB1, HSPA4, HSPA8, HSPA9, HSPD1, HSPE1, HSPH1, HTRA2, HYAL3, HYOU1, IARS1, ICA1, IDH3B, IFI16, IFRD2, IFT52, IKBIP, IKZF1, IL12RB1, IL17RA, IL2RG, IL7R, IMMP2L, IMPDH2, INSIG1, IRAG1, IRX3, ISCA1, ISCU, ISG20L2, ITGA2, ITGA4, ITGA5, ITGB1, ITK, ITPR1, JADE1, JAK3, JAKMIP1, JCAD, JPH1, KANK4, KCNA3, KCNK1, KCNK5, KCTD6, KDM5B, KDM7A, KHDRBS3, KIAA0825, KIF2A, KIRREL1, KLF15, KLF3, KLHDC2, KLHL12, KLHL33, KLHL36, KPNA6, KPNB1, KRCC1, KRT1, KYAT1, LACTB, LAIR1, LAMP3, LARS1, LBR, LDLRAD4, LDLRAP1, LEPR, LGALS9, LGALSL, LGR6, LHPP, LIG3, LIG4, LIMK1, LMAN1, LMAN2L, LMO2, LONRF1, LPCAT1, LRATD2, LRP8, LRRC18, LRRC23, LRRC8B, LSM14B, LYAR, LYSMD2, MAEA, MAGOHB, MAK16, MAL, MAN2C1, MANEA, MANEAL, MAP6D1, MAPKAPK3, MAX, MBNL3, MCF2, MCM10, MCM6, MCRIP2, MDM2, ME2, ME3, MEA1, MECR, MED9, METTL8, METTL9, MFAP4, MFSD6, MGLL, MGMT, MINAR1, MIPEP, MIS18A, MLLT3, MMAA, MOCS1, MOGS, MRC2, MRM1, MRPL13, MRPL14, MRPL15, MRPL16, MRPL17, MRPL24, MRPL36, MRPL37, MRPS10, MRPS2, MRPS27, MRTO4, MT1E, MTFR1, MTHFD1L, MTLN, MTO1, MTOR, MVP, MXI1, MYBL2, MYC, MYCBP, MYH9, MYLK, MYO1A, MYO3B, MYO5B, MYO7B, MZB1, N4BP2L1, NAAA, NABP2, NACA, NACC1, NADK2, NARS2, NBR1, NCF2, NCF4, NCOA1, NDUFA12, NDUFB5, NEDD4, NEIL2, NEK3, NEK6, NELFA, NES, NETO2, NFE2L1, NFE2L3, NFKBIE, NIF3L1, NIPSNAP1, NKAP, NKD2, NMB, NME1, NME4, NMNAT1, NOL11, NOL6, NOP53, NOP56, NOP58, NOTCH2, NPM3, NR1H3, NR3C2, NRAS, NRBF2, NRIP1, NTRK3, NUCLEOLIN, NUDT8, OLA1, OMA1, OSBPL5, OTOF, OTULINL, OXLD1, P2RX5, P2RX7, P2RY8, PA2G4, PAFAH2, PAG1, PAICS, PALB2, PALM2AKAP2, PARL, PARS2, PCDHGA10, PCID2, PCK2, PCYOX1, PDCD4, PDIA4, PDIA5, PDSS2, PDZD11, PDZD8, PEX19, PEX5L, PFAS, PFKFB3, PFKL, PFKP, PGBD5, PGK1, PHB1, PHF10, PHF5A, PHLPP2, PIGH, PIGP, PIGT, PIK3CA, PIK3CG, PKIA, PKP1, PLCE1, PLCH1, PLEK, PLEKHA3, PLEKHA4, PLGRKT, PLOD1, PNPO, POLG, POLM, POLR1G, POLR2C, POLR2L, POLR3D, POMGNT1, PORCN, POU2AF1, PPA1, PPAN, PPFIBP2, PPID, PPIL1, PPIL6, PPIP5K1, PPM1F, PPM1H, PPP1R3B, PPP2CA, PPP2R1B, PPP4C, PRAME, PRDM4, PRDX1, PRDX3, PRDX6, PRKAA1, PRKAR1B, PRKCH, PRKG2, PRMT6, PROCR, PRPF19, PRPS2, PRRT4, PRUNE1, PRX, PSMB10, PSMF1, PTDSS2, PTPDC1, PTPN1, PTPN2, PTPRM, PTPRU, PTTG1IP, PUS7, PVRIG, PXMP2, PYCR3, PYGO2, PYROXD1, R3HDM2, RAB11FIP1, RAB33A, RAB38, RAB3IL1, RAB5A, RAB5C, RABEP1, RAD51, RANBP10, RAP1GAP2, RAP2B, RASA3, RBKS, RBM20, RBM44, RCSD1, RELL2, RFC2, RFFL, RFT1, RFTN1, RFX8, RFXANK, RGS19, RGS5, RHBDF2, RHOBTB1, RIOK1, RIOX1, RIOX2, RNASEH2A, RNF10, RNF11, RNF145, RNF6, ROCK1, ROCK2, RORC, RPGR, RPL10A, RPL12, RPL13A, RPL18, RPL21, RPL22, RPL22L1, RPL26, RPL27, RPL27A, RPL29, RPL3, RPL32, RPL35, RPL35A, RPL38, RPL39, RPL4, RPL7, RPL7A, RPS12, RPS14, RPS29, RPS3A, RPS6, RPSA, RPSA2, RRAS2, RRBP1, RRM2, RRP1B, RRP7A, RRP9, RSAD1, RTCB, RTN4RL1, RTP4, RTRAF, RUVBL1, RWDD2B, SACK1F, SAR1A, SART1, SASH3, SAXO4, SCAMP5, SCD, SCN9A, SEC24D, SELENOI, SELL, SELP, SELPLG, SEMG1, SENP8, SEPHS1, SERPINB8, SERPINH1, SF3B2, SFMBT2, SFXN1, SGTB, SH3BGR, SH3BP5, SHC4, SHMT2, SHQ1, SIAE, SIGLEC6, SIGMAR1, SLA2, SLAMF8, SLC12A2, SLC14A1, SLC15A2, SLC16A6, SLC16A9, SLC17A5, SLC18A2, SLC19A1, SLC22A16, SLC25A15, SLC25A24, SLC25A39, SLC25A40, SLC25A42, SLC25A6, SLC29A1, SLC30A7, SLC31A1, SLC35C1, SLC39A10, SLC39A11, SLC39A14, SLC45A3, SLC4A11, SLC4A7, SLC50A1, SLC7A1, SLC7A7, SLC8B1, SLC9B1, SLC9B2, SLFN11, SLFN5, SMARCC1, SMARCD1, SMCO4, SMIM17, SNAP25, SNRPF, SNTB1, SNX20, SOCS2, SOD1, SPACA9, SPATA17, SPHK1, SPIRE1, SPON1, SPR, SPRYD7, SPSB1, SPTLC2, SQLE, SQOR, SRD5A3, SRI, SRP72, SRPK1, SRPK2, SRR, SSH1, SSNA1, ST3GAL5, ST3GAL6, ST8SIA6, STAT5A, STAU1, STAU2, STC2, STIM1, STIP1, STRN3, STT3B, STX2, SULT1A1, SULT1B1, SURF6, SYPL1, TADA2A, TAF12, TAF13, TAF5L, TAGLN2, TAL1, TANGO6, TATDN1, TATDN3, TBC1D1, TBC1D16, TBC1D30, TBC1D5, TBC1D9B, TBL1X, TBL2, TC2N, TCEA1, TCEAL4, TCERG1, TCF12, TCP1, TCP10L, TCP11L2, TDG, TDRD9, TESPA1, TFAP2C, TFAP4, TFRC, TGIF1, THUMPD3, TIMELESS, TIMM23, TIMM50, TINAGL1, TKT, TLE3, TLR3, TM2D1, TMA16, TMED10, TMEM121B, TMEM150C, TMEM183A, TMEM186, TMEM192, TMEM209, TMEM216, TMEM225B, TMEM243, TMEM35B, TMEM97, TMSB10, TNFRSF10D, TNFRSF8, TNFSF10, TNFSF4, TNFSF8, TNIP1, TOE1, TOMM34, TOMM7, TOR1AIP1, TOR1B, TPD52, TPI1, TPK1, TPM3, TPMT, TPO, TPT1, TRAF3IP2, TRAF7, TRAM1, TRAP1, TRDMT1, TRIM14, TRIM22, TRIM34, TRIM44, TRIM65, TRIP13, TRIT1, TRPC6, TRPM2, TRPV2, TRUB1, TSC22D3, TSEN54, TSHR, TSKU, TSLIG3C, TSNARE1, TSR1, TTC13, TTC19, TTC4, TTC7A, TTL, TTLL1, TTYH2, TXNDC5, UAP1, UAP1L1, UBA3, UBASH3A, UBE2E2, UBE2G2, UBE2Q2, UBE3C, UBE4B, UBL3, UBN1, UBQLN4, UCHL5, UCN, UGCG, UGDH, UNC119B, UNC13B, UNC5CL, USP18, VAMP7, VCAN, VCP, VEZT, VLDLR, VRK1, VWA5A, WDR12, WDR18, WDR31, WDR43, WDR48, WDR54, WDR82, WDR89, WWP1, XBP1, XKR7, XPNPEP2, XPO7, XRCC6, XYLT2, YARS1, YBX3, YES1, YJU2, YPEL1, YRDC, YWHAE, ZBED3, ZBTB38, ZC4H2, ZCWPW2, ZDHHC15, ZDHHC4, ZDHHC5, ZEB1, ZFP90, ZFYVE21, ZHX1, ZMYND19, ZNF101, ZNF114, ZNF185, ZNF362, ZNF395, ZNF517, ZNF518B, ZNF521, ZNF581, ZNF622, ZNF629, ZNF787, ZNF844

Column: supp_gad.302646.117_Supplemental_Table_S1.xlsx-Table_S1_2-Supplemental_Table_S1_2_Genes_significantly_upregulated_by_ARID5B_knockdown
Caption: Supplemental Material
Genes (1082): ABCA2, ABCA4, ABCA7, ABHD14A, ABTB2, ACBD7, ACOT11, ACSBG1, ACVR1, ADAD2, ADAM11, ADAM19, ADAM20, ADAM32, ADAM8, ADAMTS6, ADAMTSL2, ADAMTSL5, ADCY5, ADCY9, ADORA2A, ADRB2, ADSS1, ADTRP, AFAP1L2, AGO3, AGRN, AHNAK, AHRR, ALDH1L1, ALDH8A1, ALPK1, ALPK3, AMIGO2, AMY2B, ANG, ANK2, ANKDD1B, ANKRD30BL, ANKRD6, ANKRD62, ANLN, ANO9, ANTKMT, AOAH, AOC2, AOC3, AP1S3, AP2S1, APC2, APCDD1, APLP1, APOBEC3B, APOBEC3C, APOE, APOLD1, ARAF, ARC, ARHGAP29, ARHGAP33, ARHGEF16, ARHGEF28, ARHGEF40, ARL15, ARL5C, ARLN, ARPC4, ARSB, ASAP3, ASCL4, ASNS, ASPDH, ASPM, ATF5, ATG4D, ATN1, ATP1B1, ATP1B2, ATP2B3, ATP6V0A4, ATRNL1, AVIL, AVL9, B3GNT4, B4GALNT4, B4GALT1, BAIAP2, BAIAP3, BARHL2, BBC3, BCL6, BICRA, BLCAP, BLOC1S6, BMF, BRME1, BRMS1L, BRSK2, BTG1, BTG2, BTLA, C15orf62, C1QL1, C1QL4, C20orf144, C2CD4C, C3AR1, C7orf57, CA13, CABLES1, CABYR, CACFD1, CACNA1E, CACNA1I, CACUL1, CADM4, CALML6, CALY, CAMK2N2, CAMKV, CAMSAP2, CAPS2, CAPSL, CARMIL1, CASKIN1, CASP9, CATSPERE, CATSPERT, CBLN3, CBR3, CCDC141, CCDC144A, CCDC163, CCDC198, CCDC6, CCDC69, CCDC71L, CCNB3, CCNJL, CCNQ, CCR10, CD244, CD248, CD300A, CD59, CD6, CD69, CD70, CD79A, CDC42BPB, CDC42BPG, CDH24, CDKL4, CDKN1A, CDKN1C, CDKN2C, CDKN2D, CDS1, CEBPA, CELF3, CELSR1, CEND1, CEP170B, CFAP251, CFTR, CGREF1, CHADL, CHAT, CHD5, CHD7, CHIC1, CHIC2, CHRNA6, CHRNA7, CHST1, CHST15, CIB1, CIB2, CITED4, CKAP4, CKB, CLCA1, CLEC17A, CLEC18B, CLEC2B, CLEC2D, CLEC4A, CLIP2, CLIP3, CLU, CLUL1, CNIH2, CNNM4, CNOT7, CNTNAP1, COBL, COL12A1, COL1A1, COL24A1, COL6A1, COL6A3, COL7A1, COLEC11, CORIN, CPA4, CPEB3, CPLX1, CRB2, CREB3L3, CRIP2, CRISPLD2, CRPPA, CRYBG2, CRYGN, CRYM, CSKMT, CST3, CTSK, CTTN, CTXN1, CUX1, CXADR, CXCR1, CXCR5, CYB561, CYB561A3, CYP26B1, CYP2D6, CYP2E1, CYP46A1, CYP4F11, CYP4F12, CYTH4, DAAM1, DAB1, DACT3, DAPK1, DBNDD1, DCAF8L1, DDX25, DENND5A, DENND6B, DEPP1, DERA, DHDH, DISP2, DLEC1, DLG3, DLL1, DLL4, DLX2, DMBT1, DMD, DMPK, DMTN, DMWD, DNAAF3, DNAH10, DNAH14, DNAH17, DNAJC5G, DNLZ, DNMT3B, DOK4, DORIP1, DPP10, DPP4, DPY19L2, DRC8, DTHD1, DTWD2, DUSP1, DUSP15, DUSP5, DUSP8, EBF1, EBF4, ECEL1, EFHD1, EFNB2, EFR3B, EGR1, EGR2, EGR3, EI24, ELAPOR1, ELOVL3, EMILIN1, EML1, EMP3, EMX1, ENHO, ENPEP, ENTREP3, EPAS1, EPB41L4B, EPHA3, EPHX1, EPN3, EPPK1, ERCC6, ERFE, ERRFI1, ESAM, ESRP1, ETV4, EVA1B, EVI2A, EVI2B, EVI5, EVPLL, EXO5, EXPH5, F12, F2RL1, F3, FA2H, FAABTP, FAIM2, FAM110B, FAM135A, FAM167B, FAM171A2, FAM174B, FAM194C, FAM20C, FAM222A, FAM227B, FAM241A, FAM24B, FAM89B, FAM9B, FBLIM1, FBLN7, FBXL12, FBXL17, FCGBP, FGD4, FHDC1, FHIP1A, FKBP10, FLACC1, FLNC, FLT3, FMN1, FN1, FNDC11, FNDC3A, FNDC7, FNTB, FOS, FOSB, FOXJ1, FOXJ2, FRMPD1, FSCN1, FTCD, FZD6, GADD45B, GADD45G, GALC, GALNT12, GARIN1A, GARRE1, GBP1, GBP5, GCA, GCH1, GCHFR, GCNA, GCSAM, GDPD3, GEM, GFPT2, GGT7, GLIPR1, GLIPR2, GLIS2, GNA12, GNG4, GOLM1, GPATCH11, GPC1, GPD2, GPNMB, GPR132, GPR135, GPR137C, GPR176, GPR18, GPR35, GPR52, GPR65, GPR83, GPSM1, GRIN2D, GRINA, GRK3, GSDMA, GTF2IRD2B, GUCY1B1, GZMK, GZMM, H2AC8, HBEGF, HCN2, HDAC5, HECW1, HELZ2, HEPACAM, HEPH, HES7, HEXIM1, HEY1, HID1, HKDC1, HLF, HMGB3, HMX3, HORMAD2, HOXA7, HOXC10, HOXC6, HOXC8, HOXD8, HPCAL4, HSH2D, HSPA2, ICAM1, ID1, ID2, IER5L, IFI35, IFI6, IFITM1, IFNLR1, IFTAP, IGFBP6, IGIP, IGSF3, IGSF9, IKZF3, IL12RB2, IL17RE, IL1R2, IL2, IL21R, IL23A, IL26, IL2RB, IL36A, ILDR1, IMPG2, INPP1, INSM2, IQANK1, IQCN, IRF7, IRF8, IRGM, IRS2, ITGA10, ITGA2B, ITGA6, ITGB4, ITGB6, ITGB7, ITLN1, ITM2C, ITPK1, JADE2, JAG2, JAKMIP3, JUN, JUNB, JUND, JUP, KANK2, KCNC3, KCNH3, KCNH8, KCNJ4, KCNK17, KCNN4, KCNQ2, KCNT1, KCP, KDELR2, KDM6B, KEL, KIAA0319, KIAA1671, KIF21A, KIF5A, KIF5B, KIFC3, KLF4, KLF5, KLF7, KLF9, KLHDC9, KLHL15, KLHL3, KLRD1, KLRK1, KREMEN2, KSR2, LAG3, LAMA3, LAMA5, LAMB1, LANCL1, LAPTM4A, LARGE2, LAT2, LCA5L, LCN12, LGALS1, LIF, LLGL2, LMTK3, LONRF2, LPAR1, LPAR6, LRIT3, LRP1, LRRC10B, LRRC2, LRRC28, LRRC36, LRRC37A3, LRRC56, LRRC70, LRRN1, LSM12, LSM6, LTBP3, LTF, LY9, LYPD3, LYPLA2, LZTS3, MADCAM1, MAFA, MAFB, MAFF, MAG, MAGEF1, MAGEH1, MAMLD1, MAMSTR, MAN1C1, MANSC1, MAP2K1, MAP2K6, MAP3K12, MAP3K9, MAPK8IP1, MAPK8IP2, MAPRE3, MARF1, MARVELD2, MATCAP2, MBD6, MBNL1, MBNL2, MC1R, MCAM, MCF2L, MCIDAS, MDGA1, MEFV, MEGF6, MERTK, MEX3D, MGAT3, MGAT5B, MICAL2, MIDN, MINAR2, MINDY1, MKRN1, MLLT11, MME, MORN3, MPP4, MRGPRF, MRPL58, MT1F, MTCL2, MTHFD2, MTRFR, MTURN, MUC1, MX2, MXD3, MYCL, MYH15, MYLIP, MYLK2, MYO18B, MYO5A, N4BP3, NACAD, NAGS, NAP1L2, NAP1L3, NAPSA, NAV2, NBPF3, NCALD, NDRG2, NEB, NEGR1, NEIL1, NEK8, NEURL1B, NFAT5, NFATC4, NFKBIZ, NHLRC4, NHSL1, NHSL3, NIBAN3, NIPA1, NKX2-2, NKX3-2, NLGN2, NLGN3, NLRP1, NLRP11, NLRP2, NOSTRIN, NPDC1, NPHS1, NPIPB11, NPPC, NPRL3, NPTN, NPTXR, NR2F2, NR4A1, NR4A3, NRARP, NSMF, NT5E, NUCKS1, NUDT11, NUDT14, NXN, NXPH4, NYAP1, NYNRIN, OAS1, OAZ2, OBSCN, OCEL1, OCLN, ODAD1, OGN, OLFM2, OOEP, OPLAH, OR4D1, OR9A2, ORAI3, OSCP1, P2RY10, PAGE5, PAK6, PALM2AKAP2, PAOX, PAX6, PBXIP1, PCBP4, PCDH10, PCLAF, PCP2, PCSK5, PCYT1B, PDCL, PDE11A, PDE4D, PDZD4, PDZD7, PFKM, PGM2L1, PGPEP1L, PHEX, PHF13, PHLDA1, PHLDA3, PHTF1, PHYHIP, PIANP, PICK1, PIF1, PIK3R3, PIM1, PIMREG, PITPNM2, PJA1, PLAU, PLCXD2, PLEKHA6, PLEKHB1, PLEKHH3, PLXNA3, PLXNB1, PLXNB2, PLXNB3, PNP, PNPLA7, PNRC1, POU2F2, POU3F1, POU5F2, PPM1J, PPP1R15A, PPP1R1C, PPP3CC, PRC1, PRDM11, PREX1, PRF1, PRKAR2B, PROX1, PROX2, PRP4K, PRSS27, PRUNE2, PSD, PSMD10, PSTK, PTCH1, PTCH2, PTK6, PTMS, PTPRJ, PXK, QRICH2, RAB11FIP4, RAB17, RAB26, RAB2A, RAB3B, RAB4B, RAB8B, RAC2, RAC3, RAET1G, RAG1, RAG2, RALB, RAMP2, RAPGEF3, RAPH1, RARA, RARG, RASD1, RASD2, RASGRP3, RBMS2, RCOR2, REEP6, REM2, RETNLB, RGS14, RGS17, RGS18, RGS2, RGS9BP, RHOB, RHOBTB3, RHOF, RILP, RIMBP2, RIMKLA, RIPK4, RMDN2, RNASET2, RND1, RND2, RNF157, RNF43, RNLS, RORB, RPL3L, RPRM, RRAGD, RRAS, RRH, RTL5, RTL8A, RTN2, RTN4R, RYR2, S1PR1, S1PR3, SACK1H, SAMD13, SAMD3, SARDH, SARM1, SAT1, SBK1, SCARF2, SCG2, SCN1B, SCN2A, SCN3A, SCN3B, SCOC, SDK2, SELENOM, SEMA3B, SEMA3F, SEMA4C, SEMA4G, SEMA6B, SEPTIN3, SEPTIN4, SEPTIN7, SERINC4, SERPINE2, SERTAD2, SGK1, SH2D2A, SH2D3A, SH2D3C, SH2D5, SH3GL3, SH3TC2, SHANK1, SHC3, SHISA4, SHISA7, SIGLEC15, SIX4, SIX5, SKA2, SKI, SLC16A3, SLC17A7, SLC22A1, SLC22A13, SLC25A2, SLC2A3, SLC35E4, SLC37A4, SLC38A3, SLC41A2, SLC43A2, SLC44A5, SLC45A1, SLC49A4, SLC4A8, SLC4A9, SLC67A1, SLC6A13, SLC6A20, SLC6A8, SLC9A5, SMIM29, SMPD1, SMTN, SMTNL2, SNAI1, SNTG2, SNX12, SNX21, SNX33, SOCS1, SOCS3, SOSTDC1, SOWAHA, SOX8, SP5, SPEG, SPIN4, SPINK2, SPINK4, SPINT2, SPRED1, SPRY2, SPRY4, SPTBN4, SRCIN1, SRGAP2B, SRGAP2C, SRGN, SRSF12, SSH2, ST18, ST6GAL2, STAB1, STAC2, STAT4, STS, STX12, STX3, STYX, SUGCT, SUMO3, SUSD2, SV2C, SYCP2, SYCP3, SYNE3, SYNGR3, SYNJ1, SYT1, SYT11, SYT5, TAF7L, TAS1R3, TAS2R14, TAS2R19, TAS2R30, TAS2R31, TAS2R50, TBC1D17, TBC1D2, TCEAL3, TCHH, TCIRG1, TECTA, TESK2, TEX14, TFAP2D, TFAP2E, TGFB1, TGFB2, TGM1, THSD1, TIAM1, TIGD7, TIMD4, TIMP1, TJP3, TLCD3A, TLE2, TLL1, TLL2, TLR6, TMED5, TMEM128, TMEM151A, TMEM163, TMEM184A, TMEM198, TMEM200B, TMEM39B, TMEM52, TMEM59L, TMEM63B, TMEM71, TMEM81, TMEM9B, TMOD1, TMSB4Y, TMT1A, TNFAIP2, TNFRSF10A, TNFRSF12A, TNFRSF4, TNFSF12, TNFSF9, TNIP3, TNNI3, TNRC6C, TOB1, TOGARAM1, TP53INP1, TPRG1L, TRAF1, TRAPPC1, TRARG1, TREML2, TREX2, TRIM46, TRIM54, TRIM67, TRIM7, TRIM9, TRNP1, TRPC1, TSC22D1, TSPAN13, TSPAN9, TSPOAP1, TST, TTBK2, TTC9, TTLL7, TTN, TUBA1A, TUBA4A, TUBB2A, TUBB2B, TUBB4A, TUBG2, TXNDC16, UBTD1, UHMK1, UNKL, USHBP1, USP43, USP53, VANGL2, VASN, VAX2, VGF, VMA12, VNN2, VSIG10L, VSIG4, VWA1, VWA2, VWA5B2, WDFY1, WFIKKN1, WHRN, WNK2, WNT10A, WWC1, XCL2, XIRP2, XKR9, XYLT1, YBX2, ZBED11, ZBTB46, ZBTB7B, ZCCHC12, ZCCHC14, ZDHHC11, ZFHX3, ZFP3, ZFP36, ZFP69, ZFPM1, ZMAT1, ZMAT3, ZNF10, ZNF134, ZNF157, ZNF165, ZNF20, ZNF256, ZNF274, ZNF280B, ZNF350, ZNF367, ZNF385A, ZNF385D, ZNF418, ZNF419, ZNF467, ZNF484, ZNF530, ZNF540, ZNF549, ZNF570, ZNF610, ZNF683, ZNF703, ZNF713, ZNF75A, ZNF772, ZNF808, ZNF821, ZNF829, ZNF831, ZNF846, ZNF850, ZNF853, ZNF880, ZSCAN23, ZSWIM5, ZSWIM6, ZYG11A
